Paper: PMC9459373
Source: Rummagene, which extracts columns of genes from supplementary tables. Genes are given as human symbols even where the study used another organism, and not in the table's order.

Column: sj-docx-1-trr-10.1177_03611981221104462.docx-0-Factors
Genes (10): ATP5PF F10 F11 F12 F2 F3 F5 F7 F8 F9

Column: sj-docx-1-trr-10.1177_03611981221104462.docx-3-Factors
Genes (8): C12orf57 C2 C3 C4A C5 C6 C7 C9

Column: sj-docx-1-trr-10.1177_03611981221104462.docx-10-Factors
Genes (5): F11 F12 F2 F8 F9
